Paper: PMC6437173
Source: Rummagene, which extracts columns of genes from supplementary tables. Genes are given as human symbols even where the study used another organism, and not in the table's order.

Column: 41598_2019_40503_MOESM3_ESM.xlsx-Potentiated-Potentiated_by_IFN𝛽
Caption: Type I vs Type II IFN conditioning. IFNγ potentiated only 10 genes but diminished 1**2**  Supplementary Table 2
Genes (56): ANKRD22 ARID5B ARL5B BCL2L14 BIRC3 CAMK1G CCR7 CD274 CLEC4E CYRIA DAPP1 DNAAF1 DUSP2 EFNA1 EREG FAM43A FCAMR FOSB FSTL3 GCNT4 GIMAP5 GPR132 GPR183 GUCY1B1 HAPLN3 HCAR3 IDO1 IL1A IL23A IL27 IL6 KCNJ2 KLF7 LAMP3 MYEOV NCOA7 NLRP3 NR4A1 NR4A2 OLR1 OXTR PDE4B PNRC1 PTGS2 PTK2B RBKS RND1 SAMSN1 SIAH2 SLFN5 SNAI1 SOCS3 THBS1 TNF TNFSF9 ZBTB10

Column: 41598_2019_40503_MOESM3_ESM.xlsx-Potentiated-Unnamed_1
Caption: Type I vs Type II IFN conditioning. IFNγ potentiated only 10 genes but diminished 1**2**  Supplementary Table 2
Genes (29): BCL2L14 CCL19 CCR7 CLEC4E DAPP1 EGR1 FAM43A FOSB FSTL3 GBP3 GIMAP5 GPR18 GPR183 IDO1 IL15RA KCNJ2 MS4A14 NCOA7 NEMP1 OLR1 OXTR PIGR PLEKHG3 PRDM1 PTK2B RBKS SLFN5 SMAD3 THBS1

Column: 41598_2019_40503_MOESM3_ESM.xlsx-Potentiated-Unnamed_2
Caption: Type I vs Type II IFN conditioning. IFNγ potentiated only 10 genes but diminished 1**2**  Supplementary Table 2
Genes (41): BCL2L14 CCR7 CLEC4E CXCR4 DEPDC7 DLAT DNAJB5 DUSP2 DUSP6 EREG FOS FOSB FSTL3 GIMAP5 GPR183 IDO2 IL1A KCNJ2 MS4A14 MS4A7 MXD1 NEMP1 NR4A1 NR4A2 OLR1 OXTR RASGEF1B RBKS RFX8 RHOB RIPOR2 S1PR1 SEMA4C SYNPO2 THBS1 TNFSF18 TTYH2 VEGFA ZBTB10 ZFY ZNF503

Column: 41598_2019_40503_MOESM3_ESM.xlsx-Potentiated-Unnamed_3
Caption: Type I vs Type II IFN conditioning. IFNγ potentiated only 10 genes but diminished 1**2**  Supplementary Table 2
Genes (10): CXCR4 KIF21B LRRC25 RGS2 S1PR1 SLC40A1 SLFN5 THBS1 VNN1 ZNF331

Column: 41598_2019_40503_MOESM3_ESM.xlsx-Potentiated-Unnamed_4
Caption: Type I vs Type II IFN conditioning. IFNγ potentiated only 10 genes but diminished 1**2**  Supplementary Table 2
Genes (10): AMOTL2 ANPEP CXCR4 IDO1 KDM6B PRICKLE1 RIPOR2 SOCS1 UNC5C ZNF331

Column: 41598_2019_40503_MOESM3_ESM.xlsx-Potentiated-Potentiated_by_IFN𝛾
Caption: Type I vs Type II IFN conditioning. IFNγ potentiated only 10 genes but diminished 1**2**  Supplementary Table 2
Genes (9): GALM GCNT1 GIMAP6 IL21R IRS2 LCP2 MARCHF1 PAQR8 TNF

Column: 41598_2019_40503_MOESM3_ESM.xlsx-Potentiated-Unnamed_7
Caption: Type I vs Type II IFN conditioning. IFNγ potentiated only 10 genes but diminished 1**2**  Supplementary Table 2
Genes (72): ABLIM1 ADGRE3 ANO5 ANTXR2 APOBEC3B ARMC9 B3GNT5 BCL2L11 BMP2 BRCA2 C11orf96 C21orf91 CA12 CD55 CITED2 CSF2 CSF3 CXCL3 CXCR5 DPYSL3 DUSP2 E2F7 EGR3 G0S2 HAS1 HBP1 HIP1 IL12B IL23A IRF4 IRF8 IRS2 KL LCP2 LIF LRCH1 LYPD3 MAMLD1 NCCRP1 NFKBID NR4A3 NTN1 OSR2 PDE4D PDGFB PIH1D2 PIM2 PKIG PLAT POLR3C PPM1K PRRG4 PSD3 PTGES RAB29 RBM43 REL RHBDD2 RUNX2 SDS SGMS2 SIPA1L1 SNAI1 SOS1 SRGAP1 TAMALIN TMEM120A TNFSF9 VAV2 VCPIP1 VEGFA ZC3HAV1

Column: 41598_2019_40503_MOESM3_ESM.xlsx-Potentiated-Unnamed_8
Caption: Type I vs Type II IFN conditioning. IFNγ potentiated only 10 genes but diminished 1**2**  Supplementary Table 2
Genes (74): ABLIM1 ANKRD33B APOBEC3B ARMC9 BCL2L11 BET1 BMP2 BOC BRCA2 C11orf96 C17orf58 C21orf91 CCDC117 CCL20 CDKN1C CITED2 CREB5 CSF3 DUSP4 E2F7 EGR3 EGR4 EID2 ERICH1 FZD1 FZD4 HERC5 HIP1 IFIT1 IFNA1 IFNL2 IFNL3 IL12A IL1R1 IL1R2 IL23A IRF4 IRS2 JUN KLF4 KLF6 LRCH1 LYPD3 MAP3K21 MAP4K4 NAB2 NCCRP1 NKAPD1 NKX3-1 NTN1 OASL OSR2 OTUD1 PARP15 PIH1D2 PIM2 PKIG PLEKHG2 POLR3C PRRG4 PTGER4 PTGES RNF19A RORB SEMA3A SLC39A8 SLC71A1 SOX4 TAMALIN VCPIP1 XBP1 ZC3HAV1 ZNF699 ZSWIM6

Column: 41598_2019_40503_MOESM3_ESM.xlsx-Potentiated-Unnamed_9
Caption: Type I vs Type II IFN conditioning. IFNγ potentiated only 10 genes but diminished 1**2**  Supplementary Table 2
Genes (8): DUSP6 G0S2 HIP1 IL2RA IRS2 LILRA5 SH3PXD2B SLC39A8

Column: 41598_2019_40503_MOESM3_ESM.xlsx-Potentiated-Unnamed_10
Caption: Type I vs Type II IFN conditioning. IFNγ potentiated only 10 genes but diminished 1**2**  Supplementary Table 2
Genes (14): ADM BCL2L11 CPM DUSP1 FZD1 HELB IRS2 JUN PNRC1 PPP1R16B SEMA4B SLFN12L STEAP3 ZC3H12C

Column: 41598_2019_40503_MOESM3_ESM.xlsx-Potentiated-Unnamed_14
Caption: Type I vs Type II IFN conditioning. IFNγ potentiated only 10 genes but diminished 1**2**  Supplementary Table 2
Genes (12): CH25H DLL4 DNAJB4 EGR1 FAM43A IFNB1 IFNL1 IL6 KDM6A PLEKHA4 RANBP3L SGK1

Column: 41598_2019_40503_MOESM3_ESM.xlsx-Diminished-Diminished_by_IFN𝛽
Caption: Type I vs Type II IFN conditioning. IFNγ potentiated only 10 genes but diminished 1**2**  Supplementary Table 2
Genes (9): ACOD1 ATF3 BAALC HEG1 IL1RN SLC2A1 SPSB1 TNF TNFSF18

Column: 41598_2019_40503_MOESM3_ESM.xlsx-Diminished-Unnamed_1
Caption: Type I vs Type II IFN conditioning. IFNγ potentiated only 10 genes but diminished 1**2**  Supplementary Table 2
Genes (39): ACOD1 ANXA1 BAALC CA12 CCL20 CCL7 CISH CSF2 DDX21 DUSP5 ENPP2 FLT1 FRMD6 HSD11B1 HYCC1 IL1A IL1RN LAD1 LDLRAD3 LIF MET MLKL MMP7 PDGFA PSD3 PTGS2 RCAN1 RND3 S100A8 SERPINB2 SIPA1L2 SLAMF1 SLC2A1 SPSB1 SRGAP1 SSTR2 TNFSF15 TNFSF18 XIRP1

Column: 41598_2019_40503_MOESM3_ESM.xlsx-Diminished-Unnamed_2
Caption: Type I vs Type II IFN conditioning. IFNγ potentiated only 10 genes but diminished 1**2**  Supplementary Table 2
Genes (18): CCNA1 CISH DLL1 EDN1 GADD45G GCLM HSD11B1 MICALL1 PDE1B PDGFA RRAD SLAMF1 SLC2A1 SPSB1 TJP2 TNFSF15 TSLP XIRP1

Column: 41598_2019_40503_MOESM3_ESM.xlsx-Diminished-Unnamed_3
Caption: Type I vs Type II IFN conditioning. IFNγ potentiated only 10 genes but diminished 1**2**  Supplementary Table 2
Genes (152): ABCC1 ABL2 ABTB2 ACOD1 ACSL1 AIFM2 AKT1S1 ANKRD22 APOL2 ARAP2 ATF3 B4GALT5 BATF3 BHLHE41 BIRC3 BLVRA BNIP3 BRIP1 BTG3 C1orf122 CASP3 CCL7 CD274 CD40 CDC42EP2 CGAS CKB CLEC4D CLEC4E CLIC4 DENND5A DLL1 DRAM1 DTX4 DUSP5 EBI3 EDN1 EGR2 EGR3 ENPP2 EREG FAM20A FOSL2 GBP2 GBP3 GBP5 GBP7 GCH1 GEM GJB2 GK GPR68 GRAMD1A GUCY1A1 HAPLN3 HEG1 HIVEP2 HS3ST3B1 IDO1 IL15RA IL1R2 IL1RN IL27 JAG1 JAK3 KCNJ2 KYNU LHFPL6 LIMK2 LRP12 LSS LYRM4 MAOA MFSD2A MMP7 MSANTD3 MT1E MT2A MYO10 MYOF NBN NEURL3 NFE2L3 NFKB1 NFKBIZ NIBAN1 NR1H3 NR4A1 NXF1 OPTN P2RX4 P2RX7 PANX1 PDE1B PDE4B PFKFB3 PFKP PHACTR1 PIM1 PLEK PMAIP1 PPA1 PSTPIP2 PTGS2 RAPGEF2 RCAN1 RFTN1 RGS16 RIPK2 RNF144B RUFY3 RXFP1 S100A8 SCIMP SELENOI SERPINB2 SH3PXD2A SH3PXD2B SLAMF7 SLC22A16 SLC25A25 SLC2A1 SLC38A5 SLC41A2 SMCO4 SNX10 SOCS1 SOCS3 SPHK1 SPSB1 SSTR2 STAT4 STK26 STX11 TAMALIN TGM2 TIFA TJP2 TMEM138 TNF TNFAIP3 TNFSF15 TNFSF18 TNIK TRAF1 TTC39B TXN UBXN2A VCAM1 WARS1 WTAP ZNF618

Column: 41598_2019_40503_MOESM3_ESM.xlsx-Diminished-Unnamed_4
Caption: Type I vs Type II IFN conditioning. IFNγ potentiated only 10 genes but diminished 1**2**  Supplementary Table 2
Genes (40): ACOD1 ACSL1 ADM ANKRD22 ATF3 BTG2 CCL7 CCNA1 CD40 CDC42EP2 CDS1 DDIT4 DRAM1 EDN1 FFAR2 GBP3 GCH1 GPR84 IL1RN JUNB MIDN NFKBID NR1H3 OPTN P2RX7 PDCD1 PFKFB3 PIM1 RND3 SERPINB2 SLAMF7 SLC41A2 SNX10 SOCS3 SSTR2 TIFA TMEM217 TNIP3 TUBB2A WARS1

Column: 41598_2019_40503_MOESM3_ESM.xlsx-Diminished-Diminished_by_IFN𝛾
Caption: Type I vs Type II IFN conditioning. IFNγ potentiated only 10 genes but diminished 1**2**  Supplementary Table 2
Genes (103): ACHE ACVR2A ADARB1 ADGRE1 ADM APOBEC3B ATP10A C1QTNF1 C1orf21 CCL13 CCL20 CXCL1 CXCL3 CXCL6 CYB5D1 CYP7B1 DNAAF1 DUSP2 DYRK3 ETV3 FJX1 FOSB G0S2 GADD45B GJA3 GMPR GPR180 GPR84 HERC5 HERC6 HES1 HEY1 HILPDA HIVEP1 HIVEP3 ICAM4 IER3 IFI44 IFIT1 IL18 IL18R1 IL1A IL1R1 IL6 IL7R IRAK2 ITPKB KANK1 KLF10 KMO LAD1 LPL LYRM4 MAMLD1 MMP1 MMP19 MX2 N4BP3 NAB2 NFKB1 NFKBIA NID1 NIPAL4 NLRP3 NOCT NQO1 NR4A3 OASL OLR1 PDGFB PDSS1 PI4K2B PLEKHF2 PNPT1 PTGIR PUS7 RAB33A RASL11A RBKS RGS16 SAMSN1 SERPINB9 SGPP2 SRGAP1 STEAP4 STK26 TAMALIN TNC TNF TNFRSF18 TNFRSF4 TNFRSF9 TNFSF15 TNFSF9 TNIP3 TPD52 TRIM36 TRIP10 USP12 USP18 WTAP ZFP36 ZHX2

Column: 41598_2019_40503_MOESM3_ESM.xlsx-Diminished-Unnamed_7
Caption: Type I vs Type II IFN conditioning. IFNγ potentiated only 10 genes but diminished 1**2**  Supplementary Table 2
Genes (101): ADARB1 ADGRE1 ADM ANGPTL4 ASTL ATP10A BATF C1orf21 CASP5 CCR1 CD47 CH25H CXCL6 CYB5D1 CYP7B1 DUSP4 DYNLT5 DYRK3 EIF2AK2 ETV3L FAM162A FCAMR FFAR2 FFAR3 FOSB FOSL2 GADD45B GCNT1 GMPR GPR180 GPR84 GRPEL1 GYS1 HAMP HERC5 HERC6 HES1 HESX1 HEY1 HIVEP3 IFI44 IFIT1 IL1R1 IL21R IL7R ITPKB KANK1 KLF10 KMO LBH LGALS9 LGALSL LRG1 LRRC25 LTBP2 LY6K LYRM4 MARCHF1 MMP19 MNDA MX2 MYBBP1A NAT10 NIPAL4 NLRP3 NOCT NOLC1 OASL OLR1 PDSS1 PNPT1 PRKCH PTP4A3 PUS7 RAB33A RASL11A RASSF4 RBKS RIN2 RND1 SGPP2 SH3PXD2B SIGLEC14 SPRED2 SSB STEAP3 STRIP2 TCAF2 TENT5A THAP2 TMCC2 TNC TNIP3 TPD52 TRIB1 TRIM14 TRMT61A URB1 USP18 VNN1 ZNRF1

Column: 41598_2019_40503_MOESM3_ESM.xlsx-Diminished-Unnamed_8
Caption: Type I vs Type II IFN conditioning. IFNγ potentiated only 10 genes but diminished 1**2**  Supplementary Table 2
Genes (128): ABHD17C ACHE ADAM19 ADARB1 ADGRE1 ADIRF ADM AMOTL2 ANGPTL4 ASTL B3GNT5 BANP BATF C1QTNF1 C1orf122 CAMK2A CASP5 CBFA2T3 CCL19 CCR1 CD69 CERS6 COA1 CSRP2 CSTA CXCL1 CXCL13 CYB5D1 CYP7B1 DDX21 DICER1 DYRK3 ELL2 ETV3L FAM162A FCAMR FFAR2 FJX1 FKBP5 FOSB FOSL1 FOSL2 FSD1L FSTL3 G0S2 GADD45A GADD45B GCKR GJA4 GK5 GOLGA4 GPR141 GPR180 GYS1 HAMP HES1 HIVEP3 HSPA6 IGF2BP3 IL21R IL2RA IL7R ITGB3 ITPKB KANK1 KLF10 KMO LILRA5 LRG1 LTBP2 LY6K LYRM4 MARCHF1 MARCHF3 MMP19 MNDA MX2 NABP1 NEXN NFKBID NIPAL4 NLRP3 NNMT NOCT NUDCD1 OLR1 OSMR PAX5 PDGFRL PDPN PDSS1 PLAC8 PNPT1 PPIF PRKCH RAB33A RABGAP1L RASSF4 RBKS RET RGS16 RHOH RIN2 RND1 RND3 S100A9 SAMSN1 SERTAD2 SH3PXD2B SLC8A3 SLC9B2 SLCO5A1 SMARCA1 SPRED2 SRFBP1 STEAP3 STRIP2 TASL TCAF2 TGFA THAP2 TMEM171 TNC TNIP3 TRIB1 TRIP10 TRMT5 WSB1

Column: 41598_2019_40503_MOESM3_ESM.xlsx-Diminished-Unnamed_9
Caption: Type I vs Type II IFN conditioning. IFNγ potentiated only 10 genes but diminished 1**2**  Supplementary Table 2
Genes (71): ACSM5 ACVR2A ADARB1 ADGRE1 ARMC9 ATP10A BCL11A BLZF1 CCNJ CD69 CDC25B CNP CXCL1 CXCL3 DEFB1 ERO1B FN1 FOSB GAREM1 GCNT1 GMPR GPR180 HERC5 HERC6 HES1 HESX1 HIVEP1 IER3 IFI44 IFIT1 IFITM2 IL1A IL1R1 IL7R IRF4 KANK1 KLF10 LRRC3 MASTL MX2 NAB2 NCOA7 NEXN OASL PLAAT3 PNPT1 POGLUT1 PPM1K RABGAP1L RIN2 RTCB SAMD9 SAMSN1 SDS SELENOO SGPP2 SIGLEC14 SMPD3 SRGAP2B SSB TDRD7 TENT4A TENT5A TLR3 TMEM106A TMEM268 TOR1B TRIM5 USP18 ZFP36 ZHX2

Column: 41598_2019_40503_MOESM3_ESM.xlsx-Diminished-Unnamed_10
Caption: Type I vs Type II IFN conditioning. IFNγ potentiated only 10 genes but diminished 1**2**  Supplementary Table 2
Genes (33): ACE ACSM5 AMOTL2 APOBEC3B ARMC9 C21orf91 CD69 CIMAP1B EGR1 EMP1 FOSB FOXC1 GCNT1 GOLGA4 GRK5 IFIT1 IRF4 MAP2K6 NAB2 NEXN NKAIN1 PDGFRL PLEKHA4 PRICKLE1 RET RHPN1 SAMSN1 SDS SIPA1L2 SMPD3 STAMBPL1 TASL TMEM263

Column: 41598_2019_40503_MOESM3_ESM.xlsx-Diminished-Diminished_by_both
Caption: Type I vs Type II IFN conditioning. IFNγ potentiated only 10 genes but diminished 1**2**  Supplementary Table 2
Genes (5): FFAR2 IL12RB2 NOP16 PDGFRL TNF

Column: 41598_2019_40503_MOESM3_ESM.xlsx-Diminished-Unnamed_13
Caption: Type I vs Type II IFN conditioning. IFNγ potentiated only 10 genes but diminished 1**2**  Supplementary Table 2
Genes (30): ALDH1A2 BZW2 CCL13 CEMIP CXCL13 DACT1 DPP4 EIF4E ERRFI1 FJX1 GFPT2 HILPDA HSPA6 ICAM4 ITGB3 MARCHF2 MMP1 MMP10 NOP16 PDGFRL PLIN2 PNP RGS16 STEAP1 STEAP4 TGFA TJP2 TM4SF1 TMEM45A URB2

Column: 41598_2019_40503_MOESM3_ESM.xlsx-Diminished-Unnamed_14
Caption: Type I vs Type II IFN conditioning. IFNγ potentiated only 10 genes but diminished 1**2**  Supplementary Table 2
Genes (20): ALDH1A2 ANXA1 CEMIP DPP4 EIF4E ERRFI1 FERMT2 FRMD6 GFPT2 HILPDA ICAM4 LGALSL LIF MMP1 MMP10 P2RY13 PNP TM4SF1 TMCC2 TMEM45A

Column: 41598_2019_40503_MOESM3_ESM.xlsx-Diminished-Unnamed_15
Caption: Type I vs Type II IFN conditioning. IFNγ potentiated only 10 genes but diminished 1**2**  Supplementary Table 2
Genes (37): ADM AMOTL2 ARL5B CBARP CCL13 CCL20 CH25H CXCL12 DUSP2 EGR1 ENDOD1 FFAR2 FOXC1 GADD45B GOLGA4 HES4 IGF2BP3 IL18 IL6 IRAK2 ITPKB MMP19 NFKBIA NFKBID NR4A3 PAX5 PDGFRL PI4K2B PLEKHA4 RND3 SERPINB9 TASL TMEM171 TMEM263 TNFRSF4 TNIP3 TRIM36

Column: 41598_2019_40503_MOESM3_ESM.xlsx-Diminished-Unnamed_16
Caption: Type I vs Type II IFN conditioning. IFNγ potentiated only 10 genes but diminished 1**2**  Supplementary Table 2
Genes (13): ANGPTL4 BHLHE40 CCL13 CH25H CXCL12 DACT1 IGF2BP3 IL6 KLF10 MSX1 PAX5 SERPINB9 TNFSF15

Column: 41598_2019_40503_MOESM2_ESM.xlsx-Data-Unnamed_0
Caption: unchanged. We then performed K-means clustering based on this discrete classification system and identified **1**  Supplementary Table 1
Genes (1544): A4GALT ABCC1 ABHD17C ABI1 ABL2 ABLIM1 ABTB2 ACE ACHE ACO1 ACOD1 ACOT9 ACOX3 ACP2 ACSL1 ACSL4 ACSL5 ACSM5 ACTA2 ACVR1B ACVR2A ADA ADAD2 ADAM11 ADAM19 ADAMDEC1 ADAMTS14 ADAMTS4 ADAR ADARB1 ADGRE1 ADGRE2 ADGRE3 ADIRF ADM ADPRS ADRB2 AEN AFF4 AGO2 AGRN AIFM2 AIM2 AK4 AKAP7 AKT1S1 AKT3 ALAS1 ALCAM ALDH18A1 ALDH1A2 ALOX15B AMER1 AMIGO2 AMOTL2 AMPD3 AMZ1 ANGPTL4 ANKFY1 ANKIB1 ANKLE2 ANKRD1 ANKRD22 ANKRD28 ANKRD33B ANO5 ANPEP ANTXR2 ANXA1 ANXA2R AP1S3 APOBEC3B APOBEC3D APOBEC3F APOBEC3G APOL1 APOL2 APOL3 APOL4 APOL6 AQP9 ARAP2 ARFGAP3 ARHGAP12 ARHGAP17 ARHGAP20 ARHGEF10L ARHGEF11 ARHGEF3 ARID5A ARID5B ARL5B ARLN ARMC5 ARMC9 ARMCX1 ARRDC3 ASAP2 ASCL2 ASPHD2 ASTL ATF3 ATF7IP2 ATP10A ATP13A2 ATP13A3 ATP2B1 ATP8B2 ATXN7L1 AUTS2 AXL AZIN1 B3GNT5 B3GNT7 B4GALT1 B4GALT5 BAALC BAG1 BAK1 BAMBI BANP BASP1 BATF BATF2 BATF3 BAZ1A BBX BCAR1 BCAR3 BCL11A BCL2 BCL2A1 BCL2L11 BCL2L13 BCL2L14 BCL6 BCORL1 BET1 BHLHE40 BHLHE41 BIRC2 BIRC3 BLVRA BLZF1 BMAL2 BMF BMP2 BMP6 BMPR2 BNIP3 BOC BPGM BRCA2 BRIP1 BST2 BTBD19 BTG1 BTG2 BTG3 BTN3A1 BTN3A3 BZW2 C11orf96 C17orf58 C17orf67 C1GALT1 C1QTNF1 C1R C1RL C1S C1orf122 C1orf21 C21orf91 C2orf92 C3 C3orf38 C4orf46 C5orf15 CA12 CA13 CACNA1A CALHM6 CAMK1G CAMK2A CARD16 CASP1 CASP3 CASP4 CASP5 CASP7 CASP8 CBARP CBFA2T3 CBLN3 CBR1 CBR3 CBX4 CCDC117 CCDC50 CCL1 CCL13 CCL19 CCL2 CCL20 CCL7 CCL8 CCM2L CCNA1 CCNB1 CCND1 CCNJ CCR1 CCR5 CCR7 CCRL2 CCSER2 CD109 CD1D CD274 CD2AP CD300E CD38 CD40 CD44 CD47 CD48 CD55 CD69 CD70 CD80 CD82 CD83 CDC25B CDC42EP1 CDC42EP2 CDC42EP3 CDC42EP4 CDC73 CDK1 CDK14 CDK18 CDK6 CDKN1A CDKN1C CDKN2B CDS1 CDYL2 CEBPB CEBPD CEMIP CEMIP2 CEP135 CERS6 CFLAR CGAS CH25H CHI3L1 CHI3L2 CHML CHMP5 CHRNB1 CHST2 CHST7 CHSY1 CIMAP1B CISH CITED2 CKAP4 CKB CLCF1 CLEC12B CLEC4D CLEC4E CLEC5A CLEC6A CLIC2 CLIC4 CLIP1 CLIP2 CLSPN CMPK2 CMTR1 CNP COA1 CPAMD8 CPD CPEB2 CPM CPXM1 CRACD CREB5 CREM CRIM1 CRISPLD2 CSF1 CSF2 CSF2RB CSF3 CSRNP1 CSRP2 CSTA CSTF3 CTHRC1 CTNNBL1 CTTN CUL1 CXCL1 CXCL10 CXCL11 CXCL12 CXCL13 CXCL2 CXCL3 CXCL5 CXCL6 CXCL8 CXCL9 CXCR4 CXCR5 CYB561A3 CYB5D1 CYLD CYP27A1 CYP27B1 CYP7B1 CYRIA DACT1 DAPP1 DCUN1D3 DDIT4 DDO DDX21 DDX3Y DDX60 DDX60L DEFB1 DENND1B DENND4A DENND5A DEPDC7 DEPP1 DGKA DHRS13 DHX58 DICER1 DIPK1A DKK2 DLAT DLL1 DLL4 DNAAF1 DNAI3 DNAJA1 DNAJB4 DNAJB5 DNAJB6 DNAJB9 DNAJC6 DNMBP DOCK8 DOP1A DOT1L DPP4 DPYSL3 DRAM1 DSE DSP DTX2 DTX3L DTX4 DUSP1 DUSP16 DUSP2 DUSP4 DUSP5 DUSP6 DYNLT1 DYNLT5 DYRK3 DYSF E2F7 EBI3 EBLN2 ECE1 EDARADD EDEM1 EDN1 EEF1AKMT3 EFNA1 EGR1 EGR2 EGR3 EGR4 EHBP1 EHD1 EID2 EIF1B EIF2AK2 EIF4E EIF4E3 ELF1 ELF4 ELK1 ELL ELL2 ELMO2 ELOVL7 EML4 EMP1 ENDOD1 ENO2 ENPP2 ENTPD5 ENTREP3 EPM2AIP1 EPSTI1 EREG ERICH1 ERN1 ERO1A ERO1B ERRFI1 ESPL1 ETS1 ETS2 ETV3 ETV3L ETV5 ETV7 EXOC3L4 EXOSC9 EXT1 EZH2 F3 FAM107B FAM124A FAM162A FAM20A FAM241A FAM43A FAS FBN2 FBXO6 FCAMR FCAR FEM1C FERMT2 FEZ1 FFAR2 FFAR3 FGD2 FGL2 FGR FICD FILIP1L FJX1 FKBP5 FLNA FLT1 FLVCR2 FMNL2 FMNL3 FMR1 FN1 FNDC3A FNDC3B FNIP2 FOS FOSB FOSL1 FOSL2 FOXC1 FOXF1 FOXO3 FPGS FPR1 FPR2 FRMD3 FRMD6 FSCN1 FSD1L FSTL3 FTH1 FUT4 FXYD6 FYTTD1 FZD1 FZD4 FZD6 G0S2 GADD45A GADD45B GADD45G GALM GALNT3 GAREM1 GBP1 GBP2 GBP3 GBP4 GBP5 GBP7 GCH1 GCKR GCLM GCNT1 GCNT4 GEM GFPT2 GIMAP4 GIMAP5 GIMAP6 GJA3 GJA4 GJB2 GK GK5 GLCCI1 GLIPR2 GLT1D1 GLUL GMPR GNG2 GOLGA4 GOLM1 GP1BA GPBAR1 GPC4 GPD2 GPR132 GPR141 GPR146 GPR157 GPR18 GPR180 GPR183 GPR31 GPR68 GPR84 GRAMD1A GRAMD1B GRAMD2B GRB10 GREM1 GRIN3A GRINA GRK5 GRPEL1 GSAP GSDMD GSDME GTF2B GTPBP1 GTPBP2 GUCY1A1 GUCY1B1 GYPC GYS1 H2AC6 H2BC21 HAMP HAPLN3 HAS1 HBP1 HCAR2 HCAR3 HDX HEG1 HELB HELZ2 HERC5 HERC6 HES1 HES4 HESX1 HEY1 HGF HILPDA HIP1 HIPK2 HIPK3 HIVEP1 HIVEP2 HIVEP3 HK2 HLA-A HLA-C HLA-DQA1 HLA-F HLX HMGCS1 HMMR HNRNPLL HPSE HRH1 HRH2 HS3ST3B1 HSD11B1 HSH2D HSPA13 HSPA5 HSPA6 HYCC1 HYOU1 ICAM1 ICAM4 IDO1 IDO2 IER2 IER3 IER5 IFI27 IFI35 IFI44 IFI44L IFI6 IFIH1 IFIT1 IFIT2 IFIT3 IFIT5 IFITM1 IFITM2 IFITM3 IFNA1 IFNB1 IFNL1 IFNL2 IFNL3 IFNLR1 IFRD1 IGF2BP3 IGFBP4 IGFBP6 IL10 IL10RA IL12A IL12B IL12RB2 IL15 IL15RA IL18 IL18R1 IL18RAP IL19 IL1A IL1B IL1R1 IL1R2 IL1RAP IL1RN IL21R IL23A IL27 IL2RA IL2RG IL32 IL4I1 IL4R IL6 IL6ST IL7 IL7R INHBA INSIG1 IRAK2 IRF1 IRF4 IRF7 IRF8 IRGQ IRS2 ISCA1 ISG15 ISG20 ITGA1 ITGA5 ITGAL ITGB3 ITGB7 ITGB8 ITPKB ITPKC ITPRIP IVNS1ABP JADE2 JAG1 JAK2 JAK3 JAZF1 JUN JUNB JUP KANK1 KANSL1L KARS1 KCNA3 KCNE1 KCNJ10 KCNJ2 KCNK5 KCNN4 KCTD14 KDM6A KDM6B KIAA0040 KIAA1958 KIF21B KIF23 KIFC3 KITLG KL KLF10 KLF4 KLF5 KLF6 KLF7 KLF9 KMO KPNB1 KREMEN1 KYNU L2HGDH LACTB LAD1 LAG3 LAMA3 LAMP3 LAP3 LAX1 LBH LCP2 LDHAL6B LDLRAD3 LGALS2 LGALS3BP LGALS9 LGALSL LHFPL6 LIF LILRA1 LILRA5 LILRB1 LILRB2 LILRB4 LIMK2 LITAF LMNB1 LMO2 LONRF1 LPAR1 LPL LRCH1 LRG1 LRP12 LRRC25 LRRC3 LRRC32 LRRC4 LSS LTBP2 LY6E LY6K LYN LYPD3 LYRM1 LYRM4 LYSMD2 MACC1 MACROH2A2 MAFF MAML2 MAMLD1 MANF MAOA MAP1LC3A MAP2K3 MAP2K6 MAP3K13 MAP3K21 MAP3K4 MAP3K5 MAP3K7CL MAP3K8 MAP4K4 MAPKAPK2 MARCHF1 MARCHF3 MARCKSL1 MARCO MASTL MATK MB21D2 MBOAT1 MCL1 MCOLN2 MCTP1 MCTP2 MDK MEFV MEI1 MELK MET METTL1 MFHAS1 MFN1 MFSD2A MGAM MGST1 MICALL1 MIDN MINDY3 MLKL MMP1 MMP10 MMP14 MMP19 MMP7 MN1 MNDA MOV10 MREG MRPL32 MRPS24 MS4A14 MS4A4A MS4A6A MS4A7 MSANTD3 MSC MSX1 MT1A MT1E MT1F MT1G MT1H MT1M MT1X MT2A MTF1 MTMR11 MUC1 MVB12B MX1 MX2 MXD1 MYADM MYBBP1A MYBPH MYC MYD88 MYEOV MYH11 MYO10 MYO1B MYO1G MYOF N4BP1 N4BP2L1 N4BP3 NAA25 NAB2 NABP1 NADK NADK2 NAMPT NAPA NAT10 NAV1 NBN NCCRP1 NCF1 NCF2 NCK1 NCOA2 NCOA7 NCR3LG1 NCS1 NDP NDRG1 NECTIN2 NEDD4 NEDD9 NEMP1 NEU4 NEURL2 NEURL3 NEXN NFATC1 NFE2L2 NFE2L3 NFIL3 NFIX NFKB1 NFKB2 NFKBIA NFKBIB NFKBID NFKBIE NFKBIZ NHSL3 NIBAN1 NID1 NINJ1 NIPAL4 NKAIN1 NKAPD1 NKX3-1 NLRC5 NLRP3 NMI NNMT NOCT NOD1 NOD2 NOL4L NOLC1 NOP16 NOTCH3 NQO1 NR1D1 NR1H3 NR4A1 NR4A2 NR4A3 NRIP3 NT5C3A NTN1 NUAK2 NUB1 NUDCD1 NUPR1 NXF1 OAS1 OAS2 OAS3 OASL ODF2L OGFR OLIG1 OLR1 OPTN ORAI2 OSBPL5 OSM OSMR OSR2 OTUD1 OTUD4 OXTR P2RX4 P2RX7 P2RY13 P4HA2 PAG1 PALLD PAM PANX1 PAQR8 PARP10 PARP12 PARP14 PARP15 PARP9 PAX5 PCGF5 PCNX1 PDCD1 PDCD1LG2 PDE1B PDE4B PDE4D PDE4DIP PDE7A PDGFA PDGFB PDGFRL PDK1 PDPN PDSS1 PEA15 PELI1 PFKFB3 PFKP PGAP1 PGM3 PHACTR1 PHACTR2 PHACTR4 PHF11 PHLDA1 PHLDA2 PI4K2B PID1 PIGR PIH1D2 PIK3AP1 PIK3R3 PIK3R5 PIM1 PIM2 PIM3 PIWIL4 PKIG PLA2G4A PLA2G7 PLAAT2 PLAAT3 PLAAT4 PLAC8 PLAGL1 PLAGL2 PLAT PLAU PLAUR PLCL1 PLEK PLEKHA4 PLEKHF2 PLEKHG2 PLEKHG3 PLEKHO1 PLGRKT PLIN2 PLK2 PLK3 PLOD2 PLPP3 PLSCR1 PLSCR4 PLXNA1 PM20D2 PMAIP1 PMEPA1 PML PMP22 PNP PNPLA1 PNPT1 PNRC1 POGLUT1 POLR3C POU2F2 PPA1 PPIF PPM1K PPP1R15A PPP1R15B PPP1R16B PPP2R2A PPP3CC PPP4R2 PPRC1 PRDM1 PRDM8 PRICKLE1 PRKCE PRKCH PRKD2 PRLR PROCR PRPF3 PRR16 PRR5 PRRG4 PRSS23 PSD3 PSMA2 PSMA4 PSMA6 PSMB10 PSMB8 PSMB9 PSME1 PSTPIP2 PTGER2 PTGER4 PTGES PTGIR PTGS2 PTK2B PTP4A3 PTPN1 PTPN2 PTPRJ PTX3 PUS7 PVR RAB12 RAB13 RAB29 RAB33A RAB39A RAB8B RABGAP1L RAD9A RALGDS RANBP3L RAP1GAP2 RAP2C RAPGEF2 RARRES1 RASGEF1B RASGRP1 RASL11A RASSF4 RASSF8 RBBP6 RBCK1 RBKS RBM43 RBMS2 RCAN1 RDX REL RELA RELB RET REV3L RFTN1 RFX8 RGL1 RGS1 RGS16 RGS2 RGS3 RHBDD2 RHBDF2 RHCG RHEBL1 RHOB RHOBTB1 RHOBTB3 RHOF RHOH RHOU RHPN1 RIGI RILPL2 RIN1 RIN2 RIPK1 RIPK2 RIPOR2 RMI2 RND1 RND3 RNF122 RNF144B RNF19A RNF19B RNF213 RNF24 RORB RP2 RPGRIP1 RPS6KC1 RRAD RRAGC RRBP1 RSAD2 RTCB RTN1 RTN2 RTP4 RUFY3 RUFY4 RUNX2 RUSC1 RXFP1 RYBP S100A3 S100A8 S100A9 S1PR1 S1PR3 SAMD4A SAMD9 SAMD9L SAMSN1 SAMTOR SAR1A SASH1 SAT1 SAV1 SBNO2 SCIMP SCIN SCLT1 SCN1B SCO2 SCRN1 SDC4 SDS SEC24A SECTM1 SEL1L3 SELENOI SELENOO SELL SEMA3A SEMA3C SEMA4A SEMA4B SEMA4C SEMA4D SEPTIN4 SERPINA1 SERPINB1 SERPINB2 SERPINB9 SERPINE1 SERPING1 SERTAD2 SESN3 SGK1 SGMS1 SGMS2 SGPP2 SGTB SH3PXD2A SH3PXD2B SHFL SIAH2 SIDT2 SIGLEC10 SIGLEC14 SIK1 SINHCAF SIPA1L1 SIPA1L2 SIX5 SLAMF1 SLAMF7 SLC15A4 SLC16A10 SLC16A6 SLC1A2 SLC1A3 SLC1A4 SLC22A16 SLC22A4 SLC25A25 SLC25A28 SLC25A37 SLC26A11 SLC27A3 SLC2A1 SLC2A3 SLC2A6 SLC30A1 SLC31A2 SLC35E4 SLC37A1 SLC38A5 SLC39A14 SLC39A8 SLC40A1 SLC41A1 SLC41A2 SLC43A2 SLC43A3 SLC44A2 SLC6A12 SLC71A1 SLC7A1 SLC7A11 SLC7A5 SLC8A3 SLC9A8 SLC9B2 SLCO3A1 SLCO4A1 SLCO5A1 SLFN12L SLFN5 SMAD3 SMARCA1 SMC4 SMCHD1 SMCO4 SMPD3 SMPDL3A SMYD2 SNAI1 SNN SNTB1 SNX10 SNX20 SOCS1 SOCS3 SORL1 SOS1 SOX4 SP110 SP140 SP140L SPAG5 SPAG9 SPATA13 SPATC1 SPATS2L SPHK1 SPN SPP1 SPRED2 SPSB1 SQOR SRC SRFBP1 SRGAP1 SRGAP2B SRGN SRI SSB SSTR2 ST3GAL4 ST3GAL5 STAC3 STAG3 STAMBPL1 STAP1 STARD13 STARD5 STAT1 STAT2 STAT3 STAT4 STAT5A STEAP1 STEAP3 STEAP4 STIMATE STK17A STK17B STK26 STK3 STOM STRIP2 STX11 STX17 SVIL SYNE3 SYNPO2 SYT17 TAGAP TAGLN TAMALIN TANK TAP1 TARP TASL TASOR2 TBC1D22B TBC1D2B TBC1D9 TCAF2 TCF7L1 TCF7L2 TDO2 TDRD7 TENT4A TENT4B TENT5A TEX30 TFDP1 TFEC TFPI2 TFRC TGFA TGIF1 TGM1 TGM2 THAP10 THAP2 THBD THBS1 THEMIS2 TICAM1 TIFA TIFAB TIMD4 TIMP1 TIPARP TJP2 TLCD3A TLE4 TLNRD1 TLR3 TLR7 TLR8 TM4SF1 TMCC2 TMEM106A TMEM120A TMEM132A TMEM138 TMEM140 TMEM171 TMEM217 TMEM229B TMEM255A TMEM26 TMEM263 TMEM268 TMEM45A TMEM62 TMEM63A TMEM63B TMEM88 TMPRSS13 TMTC1 TNC TNF TNFAIP2 TNFAIP3 TNFAIP6 TNFAIP8 TNFRSF18 TNFRSF4 TNFRSF9 TNFSF10 TNFSF13B TNFSF15 TNFSF18 TNFSF9 TNIK TNIP1 TNIP2 TNIP3 TOP1 TOR1B TP53BP2 TP53INP2 TPD52 TRADD TRAF1 TRAF3IP2 TRAF3IP3 TRAFD1 TRANK1 TREM1 TREML4 TRIB1 TRIB3 TRIM14 TRIM21 TRIM22 TRIM36 TRIM5 TRIM56 TRIM69 TRIP10 TRIP4 TRMT5 TRMT61A TSC22D1 TSC22D2 TSLP TSPAN33 TTC39B TTC7B TTYH2 TUBB2A TUBB6 TUFT1 TULP3 TXLNB TXN TYMP UBE2J1 UBE2L6 UBE2S UBE2Z UBTD2 UBXN2A UGCG UGP2 UNC5C UNC93B1 UPP1 URB1 URB2 USP12 USP13 USP18 USP25 USP6NL UST UXS1 VAMP5 VASP VAV2 VCAM1 VCAN VCPIP1 VEGFA VILL VIM VNN1 VNN2 VPS9D1 VRK2 WARS1 WDFY1 WNT5A WSB1 WTAP XAF1 XBP1 XIRP1 XRN1 YEATS2 YRDC ZBP1 ZBTB10 ZBTB32 ZBTB43 ZBTB46 ZC3H12C ZC3HAV1 ZCCHC2 ZDHHC9 ZFP36 ZFX ZFY ZHX2 ZNF107 ZNF267 ZNF277 ZNF331 ZNF366 ZNF503 ZNF618 ZNF697 ZNF699 ZNF804A ZNFX1 ZNG1B ZNRF1 ZNRF2 ZSCAN26 ZSWIM4 ZSWIM6
